Source: Rummagene, which extracts columns of genes from supplementary tables. Genes are given as human symbols even where the study used another organism, and not in the table's order.

Genes (85): ABCA4, AHNAK2, AK4, ALPK3, ANKRD37, AQP3, B3GNT7, BANK1, CACNB1, CCL22, CCL28, CD28, CD300E, CDK6, CDR2L, CIB2, CLEC3A, COL13A1, CRISP3, CRPPA, CSTA, CTSV, CXCL17, DTX4, EDN2, EPHB6, FBLIM1, FOXC1, FXYD5, GABRP, GJB2, GNAI1, GOLGA7B, HES2, HMGA2, HR, HS3ST1, ID1, IL2RG, ITGB4, KLK7, KLRG2, KRT7, L1CAM, LRAT, LUZP2, LY6K, MAGED4B, MDGA2, MET, MICALL1, MLLT6, MPZL2, MRPL45, MTHFD1L, MYO18A, NECTIN1, PAX7, PDE9A, PERP, PGM1, PLAC8, PLEKHG4B, PLEKHG7, POTEM, PPP1R1B, PSCA, PTHLH, RAC2, RARRES1, RASAL1, RASD2, RGPD2, RIPK4, RIPOR2, RNF145, S100A7, SLC6A9, STAC2, STARD3, STRA6, TGFBI, TSPAN2, VSNL1, XKRX
Column: 41419_2023_5908_MOESM21_ESM.xlsx-Sheet0-Unnamed_5
Caption: Table S12

Genes (81): ABCA4, AHNAK2, AK4, ALPK3, ANKRD37, AQP3, B3GNT7, BANK1, CACNB1, CCL22, CCL28, CD28, CD300E, CDK6, CDR2L, CIB2, CLEC3A, COL13A1, CRISP3, CRPPA, CSTA, CTSV, CXCL17, DTX4, EDN2, EPHB6, FBLIM1, FOXC1, FXYD5, GABRP, GJB2, GNAI1, GOLGA7B, HES2, HMGA2, HR, HS3ST1, IL2RG, ITGB4, KLK7, KLRG2, KRT7, L1CAM, LRAT, LUZP2, LY6K, MDGA2, MET, MICALL1, MLLT6, MPZL2, MRPL45, MTHFD1L, MYO18A, NECTIN1, PAX7, PDE9A, PERP, PGM1, PLAC8, PLEKHG4B, PLEKHG7, PPP1R1B, PSCA, PTHLH, RAC2, RARRES1, RASAL1, RASD2, RIPK4, RIPOR2, RNF145, S100A7, SLC6A9, STAC2, STARD3, STRA6, TGFBI, TSPAN2, VSNL1, XKRX
Column: 41419_2023_5908_MOESM21_ESM.xlsx-Sheet0-Unnamed_6
Caption: Table S12

Genes (95): ACOT11, ACSL6, ADGRG6, AKR1E2, AQP5, ATP11B, B3GNT5, BMAL2, CD300E, CD7, CD79A, CDKN2A, CNN1, COBL, CRYAB, CXCL8, DIRAS1, DKK1, EDN1, EN1, FCRLA, FIGN, FSCN1, GCNT2, GLIPR2, GPR180, GPR63, GPX7, GRIN2B, HMGA1, ID1, ID4, IFFO2, IGF2BP3, INAVA, INHBB, KCNC3, KCNJ2, KLK10, KLK5, KRT23, KRT5, LARGE2, LRP8, LY6E, LZTS3, MAP2, MELTF, MID1, MOB3B, MPZL2, MUC15, MUC16, NDRG2, NECTIN1, NFIB, OPN3, OTX1, PCP4L1, PIK3C2G, PLP1, PRAME, PROX1, PRRG1, PTPN14, RAB29, RNF212, RPP25, RUNX3, S100A9, SCPEP1, SDC1, SEPTIN3, SERPINE2, SFN, SFRP1, SLC19A3, SLC6A17, SLC9A6, SOX6, SPATA31H1, SPOCK2, STOX2, TACSTD2, TANK, TCF7L1, TMEM178B, TP53BP2, TSPAN12, TSPAN2, TSPAN33, TUB, VSNL1, ZNF469, ZSWIM4
Column: 41419_2023_5908_MOESM19_ESM.xlsx-Sheet0-Unnamed_5
Caption: miRNA-mRNA interactions in the upregulated miRNAs and downregulated mRNAs in HR+ vs TNBC (Table **S10**)  Table S10

Genes (94): ACOT11, ACSL6, ADGRG6, AKR1E2, AQP5, ATP11B, B3GNT5, BMAL2, CD300E, CD7, CD79A, CDKN2A, CNN1, COBL, CRYAB, CXCL8, DIRAS1, DKK1, EDN1, EN1, FCRLA, FIGN, FSCN1, GCNT2, GLIPR2, GPR180, GPR63, GPX7, GRIN2B, HMGA1, ID4, IFFO2, IGF2BP3, INAVA, INHBB, KCNC3, KCNJ2, KLK10, KLK5, KRT23, KRT5, LARGE2, LRP8, LY6E, LZTS3, MAP2, MELTF, MID1, MOB3B, MPZL2, MUC15, MUC16, NDRG2, NECTIN1, NFIB, OPN3, OTX1, PCP4L1, PIK3C2G, PLP1, PRAME, PROX1, PRRG1, PTPN14, RAB29, RNF212, RPP25, RUNX3, S100A9, SCPEP1, SDC1, SEPTIN3, SERPINE2, SFN, SFRP1, SLC19A3, SLC6A17, SLC9A6, SOX6, SPATA31H1, SPOCK2, STOX2, TACSTD2, TANK, TCF7L1, TMEM178B, TP53BP2, TSPAN12, TSPAN2, TSPAN33, TUB, VSNL1, ZNF469, ZSWIM4
Column: 41419_2023_5908_MOESM19_ESM.xlsx-Sheet0-Unnamed_6
Caption: miRNA-mRNA interactions in the upregulated miRNAs and downregulated mRNAs in HR+ vs TNBC (Table **S10**)  Table S10

Genes (9): ANKRD30A, GABRP, KRT14, MUCL1, NPY1R, PDE1C, POTEC, SCGB2A2, TFAP2B
Column: 41419_2023_5908_MOESM12_ESM.xlsx-All_gene_lists_GMT_13-Unnamed_2
Caption: 2.0-fold change (fc) and adjusted FDR of p < 0.05 (Fig. S1B and Table **S3**)  Table S3

Genes (13): ART3, CLCA2, CLEC3A, CPB1, ERBB4, FDCSP, GABRP, KRT17, LTF, NPY1R, ONECUT2, PROM1, TOP2A
Column: 41419_2023_5908_MOESM12_ESM.xlsx-All_gene_lists_GMT_13-Unnamed_3
Caption: 2.0-fold change (fc) and adjusted FDR of p < 0.05 (Fig. S1B and Table **S3**)  Table S3

Genes (13): ANKRD30A, BIRC5, BMPR1B, CPA4, CPB1, FDCSP, KRT16, LTF, PROM1, PTPRT, SFRP1, SOX11, TFAP2B
Column: 41419_2023_5908_MOESM12_ESM.xlsx-All_gene_lists_GMT_13-Unnamed_4
Caption: 2.0-fold change (fc) and adjusted FDR of p < 0.05 (Fig. S1B and Table **S3**)  Table S3

Genes (14): ACTG2, AGR3, ANLN, BMPR1B, CASP14, CLEC3A, FDCSP, HORMAD1, LRP2, LTF, MMP1, MUC16, MUCL1, TFF1
Column: 41419_2023_5908_MOESM12_ESM.xlsx-All_gene_lists_GMT_13-Unnamed_5
Caption: 2.0-fold change (fc) and adjusted FDR of p < 0.05 (Fig. S1B and Table **S3**)  Table S3

Genes (15): ANKRD30A, CASP14, CLCA2, DACH1, GFRA1, H2BC9, KRT16, KRT6A, MAL2, PIP, PPP1R1B, PROM1, TFF1, TRIM29, VGLL1
Column: 41419_2023_5908_MOESM12_ESM.xlsx-All_gene_lists_GMT_13-Unnamed_6
Caption: 2.0-fold change (fc) and adjusted FDR of p < 0.05 (Fig. S1B and Table **S3**)  Table S3

Genes (15): BMPR1B, CASP14, CLIC6, COL2A1, CXCL11, DEPDC1, EXO1, GFRA1, KRT16, MUC16, PIK3C2G, SLITRK6, TDRD1, TFAP2B, TTC6
Column: 41419_2023_5908_MOESM12_ESM.xlsx-All_gene_lists_GMT_13-Unnamed_7
Caption: 2.0-fold change (fc) and adjusted FDR of p < 0.05 (Fig. S1B and Table **S3**)  Table S3

Genes (15): CALML5, CDCA7, CDH3, CEACAM6, CRISP3, CXCL10, FOXA1, KCNJ3, KRT5, MUC16, NEK2, PGR, PPP1R1B, SLC6A14, SLITRK6
Column: 41419_2023_5908_MOESM12_ESM.xlsx-All_gene_lists_GMT_13-Unnamed_8
Caption: 2.0-fold change (fc) and adjusted FDR of p < 0.05 (Fig. S1B and Table **S3**)  Table S3

Genes (14): ANKRD30B, CDC20, CPLX1, DHRS2, KRT5, LRP2, MUC16, MUCL1, PSAT1, RRM2, S100A9, SOX10, STAC2, UGT2B11
Column: 41419_2023_5908_MOESM12_ESM.xlsx-All_gene_lists_GMT_13-Unnamed_9
Caption: 2.0-fold change (fc) and adjusted FDR of p < 0.05 (Fig. S1B and Table **S3**)  Table S3

Genes (15): CALML5, CORO6, CYP4Z1, DHRS2, DSC2, FSIP1, GLYATL2, IL20, KRT6B, PGR, RAD54B, STAC2, TDRD1, TFF1, TP63
Column: 41419_2023_5908_MOESM12_ESM.xlsx-All_gene_lists_GMT_13-Unnamed_10
Caption: 2.0-fold change (fc) and adjusted FDR of p < 0.05 (Fig. S1B and Table **S3**)  Table S3

Genes (15): CALML5, CDK1, COL17A1, CRISP3, ELF5, ERBB4, FERMT1, GFRA1, GLRA3, KCNC2, KRT81, PIP, S100A9, TFF1, ZNF695
Column: 41419_2023_5908_MOESM12_ESM.xlsx-All_gene_lists_GMT_13-Unnamed_11
Caption: 2.0-fold change (fc) and adjusted FDR of p < 0.05 (Fig. S1B and Table **S3**)  Table S3

Genes (16): A2ML1, ABCA10, ADAMDEC1, CDKN2A, CP, CRISP3, ERBB4, FSIP1, MAD2L1, S100A9, SLC34A2, SLITRK6, STAC2, SYNM, TAT, TFAP2B
Column: 41419_2023_5908_MOESM12_ESM.xlsx-All_gene_lists_GMT_13-Unnamed_12
Caption: 2.0-fold change (fc) and adjusted FDR of p < 0.05 (Fig. S1B and Table **S3**)  Table S3

Genes (15): AREG, CALML5, CCDC170, CENPF, COL17A1, CYP4Z1, GFRA1, GLYATL2, KRT14, PGR, PIP, S100A7A, SFRP1, UGT2B15, ZNF367
Column: 41419_2023_5908_MOESM12_ESM.xlsx-All_gene_lists_GMT_13-Unnamed_13
Caption: 2.0-fold change (fc) and adjusted FDR of p < 0.05 (Fig. S1B and Table **S3**)  Table S3

Genes (15): ABCA10, ADAM33, BIRC5, CLIC6, CLSTN2, CYP4F8, CYP4Z1, ERBB4, GLRA3, KRT6A, KRT81, PPP1R14C, SLITRK6, TSPAN13, ZIC2
Column: 41419_2023_5908_MOESM12_ESM.xlsx-All_gene_lists_GMT_13-Unnamed_14
Caption: 2.0-fold change (fc) and adjusted FDR of p < 0.05 (Fig. S1B and Table **S3**)  Table S3

Genes (16): ADAM33, CDCA2, ERBB4, FABP7, GLYATL2, KLK5, KRT17, LRP2, MLPH, PCLAF, PTPRT, S100A7A, S100A9, SCGB1D2, SLC34A2, ZMAT4
Column: 41419_2023_5908_MOESM12_ESM.xlsx-All_gene_lists_GMT_13-Unnamed_15
Caption: 2.0-fold change (fc) and adjusted FDR of p < 0.05 (Fig. S1B and Table **S3**)  Table S3

Genes (15): AGR3, ANKRD30B, ANLN, CLSTN2, CP, DSC3, GRPR, IFI44L, MMRN1, OSR1, PGR, S100A7A, S100A8, SORD, TRPV6
Column: 41419_2023_5908_MOESM12_ESM.xlsx-All_gene_lists_GMT_13-Unnamed_16
Caption: 2.0-fold change (fc) and adjusted FDR of p < 0.05 (Fig. S1B and Table **S3**)  Table S3

Genes (16): ABCA9, ABCC11, COL2A1, DTL, FSIP1, GLRA3, GLYATL2, H4C14, KRT14, PKP1, POTEC, PTGS2, S100A7, SFRP1, TAT, TTK
Column: 41419_2023_5908_MOESM12_ESM.xlsx-All_gene_lists_GMT_13-Unnamed_17
Caption: 2.0-fold change (fc) and adjusted FDR of p < 0.05 (Fig. S1B and Table **S3**)  Table S3

Genes (14): ACTG2, ADORA1, CDC25A, CYP4X1, GATA3, KRT6A, MELK, MMRN1, PIP, PTPRT, RBM24, SCGB1D2, SLC34A2, TRPV6
Column: 41419_2023_5908_MOESM12_ESM.xlsx-All_gene_lists_GMT_13-Unnamed_18
Caption: 2.0-fold change (fc) and adjusted FDR of p < 0.05 (Fig. S1B and Table **S3**)  Table S3

Genes (16): ANKRD30B, ATRNL1, CLIC6, CNN1, CRABP1, ESM1, EXO1, FABP7, FOSB, GRPR, ISG15, LMX1B, S100A7A, SLC6A14, SOX11, TRIM29
Column: 41419_2023_5908_MOESM12_ESM.xlsx-All_gene_lists_GMT_13-Unnamed_19
Caption: 2.0-fold change (fc) and adjusted FDR of p < 0.05 (Fig. S1B and Table **S3**)  Table S3

Genes (16): ADH1B, CSMD3, DSG3, FABP7, FSIP1, JPH2, KCNC2, KRT14, MCM10, ONECUT2, PLIN1, RAD51AP1, S100A8, SCUBE2, SLC6A14, TM4SF18
Column: 41419_2023_5908_MOESM12_ESM.xlsx-All_gene_lists_GMT_13-Unnamed_20
Caption: 2.0-fold change (fc) and adjusted FDR of p < 0.05 (Fig. S1B and Table **S3**)  Table S3

Genes (16): AGR2, AGR3, CCNE2, COL2A1, ERBB4, FAT2, GABRQ, MYBL1, NEK10, OLFM4, PIP, RBM24, RELN, RRM2, S100A8, SERPINB5
Column: 41419_2023_5908_MOESM12_ESM.xlsx-All_gene_lists_GMT_13-Unnamed_21
Caption: 2.0-fold change (fc) and adjusted FDR of p < 0.05 (Fig. S1B and Table **S3**)  Table S3

Genes (14): ACTG2, AREG, CLIC6, FREM2, KIF1A, LBP, NUF2, ONECUT2, RAB3B, S100A7, SACK1B, SCN3A, SCUBE2, TPD52
Column: 41419_2023_5908_MOESM12_ESM.xlsx-All_gene_lists_GMT_13-Unnamed_22
Caption: 2.0-fold change (fc) and adjusted FDR of p < 0.05 (Fig. S1B and Table **S3**)  Table S3

Genes (15): AFF3, AGR3, CAPN6, CLSTN2, CRABP1, CYP4Z1, FGB, GABRQ, GINS1, MMP7, NRCAM, SLC6A14, TPX2, TRABD2B, TRIM29
Column: 41419_2023_5908_MOESM12_ESM.xlsx-All_gene_lists_GMT_13-Unnamed_23
Caption: 2.0-fold change (fc) and adjusted FDR of p < 0.05 (Fig. S1B and Table **S3**)  Table S3

Genes (16): AFF3, ATAD2, BLACAT1, EGR1, IFIT1, IYD, KCNC2, KIF1A, MAD2L1, OLFM4, PIGR, PROB1, PTPRT, SLC6A14, SLC7A2, TRPV6
Column: 41419_2023_5908_MOESM12_ESM.xlsx-All_gene_lists_GMT_13-Unnamed_24
Caption: 2.0-fold change (fc) and adjusted FDR of p < 0.05 (Fig. S1B and Table **S3**)  Table S3

Genes (16): BUB1, C5AR2, ERBB4, GABRQ, GALNT7, GRPR, IFI6, IGF1, IGSF10, LONRF2, MUC15, OLFM4, PAX7, SLC7A2, SLPI, SOX11
Column: 41419_2023_5908_MOESM12_ESM.xlsx-All_gene_lists_GMT_13-Unnamed_25
Caption: 2.0-fold change (fc) and adjusted FDR of p < 0.05 (Fig. S1B and Table **S3**)  Table S3

Genes (16): ABCC11, AREG, ART3, C7, CHEK1, DNAH11, EEF1A2, KIF1A, POTEC, RACGAP1, RELN, ROBO2, SEPTIN3, SFRP1, SOX11, TBC1D9
Column: 41419_2023_5908_MOESM12_ESM.xlsx-All_gene_lists_GMT_13-Unnamed_26
Caption: 2.0-fold change (fc) and adjusted FDR of p < 0.05 (Fig. S1B and Table **S3**)  Table S3

Genes (15): A2ML1, ANXA8L1, APOD, CDC25A, CERS6, CLSTN2, H3C8, KRT17, KRT6B, LONRF2, MYO3B, NGFR, POF1B, RBM24, TFF3
Column: 41419_2023_5908_MOESM12_ESM.xlsx-All_gene_lists_GMT_13-Unnamed_27
Caption: 2.0-fold change (fc) and adjusted FDR of p < 0.05 (Fig. S1B and Table **S3**)  Table S3

Genes (16): ABCC8, ATRNL1, C2CD4A, CBX2, CCDC158, CDCA5, CNTNAP3B, CXCL9, ELF5, FGF10, KRT17, SCN2A, TAT, TFF3, TRPV6, WDHD1
Column: 41419_2023_5908_MOESM12_ESM.xlsx-All_gene_lists_GMT_13-Unnamed_28
Caption: 2.0-fold change (fc) and adjusted FDR of p < 0.05 (Fig. S1B and Table **S3**)  Table S3

Genes (16): ADGRV1, CAPN8, CNTNAP3, DEPDC1, DNAH11, DSG2, ERBB3, FOSB, FREM1, MUC15, PIK3C2G, PTPRT, SCUBE2, TM4SF18, TRPV6, WFDC2
Column: 41419_2023_5908_MOESM12_ESM.xlsx-All_gene_lists_GMT_13-Unnamed_29
Caption: 2.0-fold change (fc) and adjusted FDR of p < 0.05 (Fig. S1B and Table **S3**)  Table S3

Genes (16): A2ML1, AGR3, ERBB2, ESRP1, GRPR, MMP1, MSLN, MUC15, PI15, PLIN4, RAD51AP1, SAMD5, SCD, SEZ6L, SOX11, WFDC2
Column: 41419_2023_5908_MOESM12_ESM.xlsx-All_gene_lists_GMT_13-Unnamed_30
Caption: 2.0-fold change (fc) and adjusted FDR of p < 0.05 (Fig. S1B and Table **S3**)  Table S3

Genes (16): ABCA6, ABCC11, ABCC8, AQP9, CXCL9, ELF5, NAT1, PPP1R14C, PROX1, RBM24, SHC4, SLC5A1, SOX11, SQLE, TMC5, TXNDC16
Column: 41419_2023_5908_MOESM12_ESM.xlsx-All_gene_lists_GMT_13-Unnamed_31
Caption: 2.0-fold change (fc) and adjusted FDR of p < 0.05 (Fig. S1B and Table **S3**)  Table S3

Genes (15): AFF3, CAPN8, DNAH11, ELOVL2, EN1, GINS1, GRB7, HOOK1, KRT6B, LBP, MGP, MMP1, RGMA, SCUBE2, TOP2A
Column: 41419_2023_5908_MOESM12_ESM.xlsx-All_gene_lists_GMT_13-Unnamed_32
Caption: 2.0-fold change (fc) and adjusted FDR of p < 0.05 (Fig. S1B and Table **S3**)  Table S3

Genes (13): A2ML1, AGR3, CDCA8, DACH1, ELF5, FRRS1L, H2AZ1, NETO2, PPP1R14C, RET, SEZ6L, SLC7A2, TMPRSS3
Column: 41419_2023_5908_MOESM12_ESM.xlsx-All_gene_lists_GMT_13-Unnamed_33
Caption: 2.0-fold change (fc) and adjusted FDR of p < 0.05 (Fig. S1B and Table **S3**)  Table S3

Genes (16): ABRACL, ANXA8, CDC6, CXCL9, CYP4F8, CYP51A1, DCDC1, DNAH11, IFITM10, IYD, KLK5, LMOD1, LONRF2, NAT1, SERPINA5, TTC6
Column: 41419_2023_5908_MOESM12_ESM.xlsx-All_gene_lists_GMT_13-Unnamed_34
Caption: 2.0-fold change (fc) and adjusted FDR of p < 0.05 (Fig. S1B and Table **S3**)  Table S3

Genes (16): A2ML1, ABCB5, ABCC11, ATP13A4, CENPN, DSC3, ELOVL2, GREB1, H3C7, PAX7, PCDH19, ROBO2, SLC9A2, SRP9, TM4SF18, UGT8
Column: 41419_2023_5908_MOESM12_ESM.xlsx-All_gene_lists_GMT_13-Unnamed_35
Caption: 2.0-fold change (fc) and adjusted FDR of p < 0.05 (Fig. S1B and Table **S3**)  Table S3

Genes (15): AFF3, ATL2, CCL21, COL22A1, FOXA1, GP2, H3C10, ITIH5, NEK10, POF1B, PPP1R14C, RMI1, SFRP1, SORCS1, TFF3
Column: 41419_2023_5908_MOESM12_ESM.xlsx-All_gene_lists_GMT_13-Unnamed_36
Caption: 2.0-fold change (fc) and adjusted FDR of p < 0.05 (Fig. S1B and Table **S3**)  Table S3

Genes (15): ARL6IP1, CACNA1G, CPLX1, DACH1, GGH, LBP, NCCRP1, NGFR, PGBD5, SEMA3E, SLC7A2, STC2, STIL, TM4SF18, VTCN1
Column: 41419_2023_5908_MOESM12_ESM.xlsx-All_gene_lists_GMT_13-Unnamed_37
Caption: 2.0-fold change (fc) and adjusted FDR of p < 0.05 (Fig. S1B and Table **S3**)  Table S3

Genes (15): ABCC12, ABCC8, CHRDL1, HMGA1, IRX1, IYD, LONRF2, NDC1, OR2I1, PGM5, PKP1, PPP1R14C, SERPINA5, SOX10, TMEM97
Column: 41419_2023_5908_MOESM12_ESM.xlsx-All_gene_lists_GMT_13-Unnamed_38
Caption: 2.0-fold change (fc) and adjusted FDR of p < 0.05 (Fig. S1B and Table **S3**)  Table S3

Genes (16): ABCA12, ADH1B, C2CD4A, CAPN8, CLDN1, FAM111B, FERMT1, GRIA4, KLK5, MKX, MRPS17, NKAIN1, PAX7, TFF3, TINAGL1, UHMK1
Column: 41419_2023_5908_MOESM12_ESM.xlsx-All_gene_lists_GMT_13-Unnamed_39
Caption: 2.0-fold change (fc) and adjusted FDR of p < 0.05 (Fig. S1B and Table **S3**)  Table S3

Genes (15): ADAMTS15, CYP4X1, DSC3, ESRP1, FREM1, GREB1, HLTF, MAB21L4, NAT1, NCCRP1, POF1B, SOX10, SPTSSB, SYNM, TPPP3
Column: 41419_2023_5908_MOESM12_ESM.xlsx-All_gene_lists_GMT_13-Unnamed_40
Caption: 2.0-fold change (fc) and adjusted FDR of p < 0.05 (Fig. S1B and Table **S3**)  Table S3

Genes (13): ACACB, CLDN1, CLDN11, ELOVL2, FOSB, GNPNAT1, IGFN1, ITGB6, KCNG3, NEK10, TFCP2L1, TOX3, TRIM29
Column: 41419_2023_5908_MOESM12_ESM.xlsx-All_gene_lists_GMT_13-Unnamed_41
Caption: 2.0-fold change (fc) and adjusted FDR of p < 0.05 (Fig. S1B and Table **S3**)  Table S3

Genes (16): ABCC8, AGR2, CMPK2, DRC3, ERBB2, GRIK3, HORMAD1, LRRC31, NCCRP1, NPIPA5, OR2I1, ORC6, PKP1, PLIN5, SERP1, STC2
Column: 41419_2023_5908_MOESM12_ESM.xlsx-All_gene_lists_GMT_13-Unnamed_42
Caption: 2.0-fold change (fc) and adjusted FDR of p < 0.05 (Fig. S1B and Table **S3**)  Table S3

Genes (14): ACTG2, CAPN8, DACH1, DLEU7, ESR1, KLHDC7A, LPIN1, PPT1, SACK1B, SERPINB5, SLC15A1, SLC7A14, TP63, TRIM29
Column: 41419_2023_5908_MOESM12_ESM.xlsx-All_gene_lists_GMT_13-Unnamed_43
Caption: 2.0-fold change (fc) and adjusted FDR of p < 0.05 (Fig. S1B and Table **S3**)  Table S3

Genes (15): ATP1A2, B4GALNT2, BLACAT1, CDC20, CLDN1, EGFR, EMP2, NKAIN1, NR4A1, PIGR, SERPINA5, SEZ6L, SOSTDC1, ST8SIA6, YES1
Column: 41419_2023_5908_MOESM12_ESM.xlsx-All_gene_lists_GMT_13-Unnamed_44
Caption: 2.0-fold change (fc) and adjusted FDR of p < 0.05 (Fig. S1B and Table **S3**)  Table S3

Genes (14): ADAMTS15, C2CD4A, FBXO5, GREB1, MAB21L4, MFSD2A, NAT1, NCCRP1, SELP, TMEM26, UNG, VGLL1, ZIC1, ZNF695
Column: 41419_2023_5908_MOESM12_ESM.xlsx-All_gene_lists_GMT_13-Unnamed_45
Caption: 2.0-fold change (fc) and adjusted FDR of p < 0.05 (Fig. S1B and Table **S3**)  Table S3

Genes (15): CR1, DYNLL2, EGFR, ELOVL2, FGFR4, HSPA14, KLK7, NEK10, PRR11, RTL1, SACK1B, SLPI, SYNM, SYTL5, TRIM29
Column: 41419_2023_5908_MOESM12_ESM.xlsx-All_gene_lists_GMT_13-Unnamed_46
Caption: 2.0-fold change (fc) and adjusted FDR of p < 0.05 (Fig. S1B and Table **S3**)  Table S3

Genes (16): AGR2, ALDH3B2, AQP7, CEACAM5, DSG3, GRB7, GRIK3, H3C15, HACD2, MAB21L4, PTGFR, RGS22, SLITRK5, UQCRH, ZAP70, ZNF385B
Column: 41419_2023_5908_MOESM12_ESM.xlsx-All_gene_lists_GMT_13-Unnamed_47
Caption: 2.0-fold change (fc) and adjusted FDR of p < 0.05 (Fig. S1B and Table **S3**)  Table S3

Genes (16): ABCA8, ADGRF1, ARL6IP1, ATP8B1, CENPF, CFAP69, DCDC2, ESR1, F7, ITGB6, MMP7, OR2I1, SORCS1, STC2, SVEP1, VXN
Column: 41419_2023_5908_MOESM12_ESM.xlsx-All_gene_lists_GMT_13-Unnamed_48
Caption: 2.0-fold change (fc) and adjusted FDR of p < 0.05 (Fig. S1B and Table **S3**)  Table S3

Genes (15): BCL11A, BLACAT1, CCDC74A, CD177, CDH23, CEBPG, DACH1, ERBB2, FCRL5, FGG, ITIH5, MYBL2, SERPINB5, ST8SIA6, TRIM59
Column: 41419_2023_5908_MOESM12_ESM.xlsx-All_gene_lists_GMT_13-Unnamed_49
Caption: 2.0-fold change (fc) and adjusted FDR of p < 0.05 (Fig. S1B and Table **S3**)  Table S3

Genes (15): BLACAT1, CXCL1, CYP19A1, EFCAB6, EGFR, H3C2, IGF2BP3, NKAIN1, PIGX, PTN, RYR2, SERPINA5, SFT2D2, SRARP, ZIC1
Column: 41419_2023_5908_MOESM12_ESM.xlsx-All_gene_lists_GMT_13-Unnamed_50
Caption: 2.0-fold change (fc) and adjusted FDR of p < 0.05 (Fig. S1B and Table **S3**)  Table S3

Genes (15): ADH1B, AGTR1, BIRC5, C4orf50, CDC123, COL17A1, ITGA7, ITGB6, MNX1, POTEJ, SLC9A2, SLPI, SNRPD1, SOX6, ZIC1
Column: 41419_2023_5908_MOESM12_ESM.xlsx-All_gene_lists_GMT_13-Unnamed_51
Caption: 2.0-fold change (fc) and adjusted FDR of p < 0.05 (Fig. S1B and Table **S3**)  Table S3

Genes (15): ABCA13, ADCYAP1R1, CA12, FOS, GREB1, IFIT3, MTDH, NDC1, NEUROD2, PDE2A, POTEI, RGS22, SACK1B, SLPI, TMPRSS4
Column: 41419_2023_5908_MOESM12_ESM.xlsx-All_gene_lists_GMT_13-Unnamed_52
Caption: 2.0-fold change (fc) and adjusted FDR of p < 0.05 (Fig. S1B and Table **S3**)  Table S3

Genes (16): ADAMTS15, ART3, CACNA1G, CDCA2, DCDC2, GRB7, IGLL5, LAMC2, MIEN1, NEK10, NLRP3, PDIA6, POC1B-GALNT4, PTPRZ1, SLITRK5, TOMM20
Column: 41419_2023_5908_MOESM12_ESM.xlsx-All_gene_lists_GMT_13-Unnamed_53
Caption: 2.0-fold change (fc) and adjusted FDR of p < 0.05 (Fig. S1B and Table **S3**)  Table S3

Genes (14): ABCC12, ADGRF1, AR, CCDC74A, CNR1, EEF1A2, GABBR2, HACD3, LOC102724428, MMP7, PRPS2, RSAD2, SCN4B, STC2
Column: 41419_2023_5908_MOESM12_ESM.xlsx-All_gene_lists_GMT_13-Unnamed_54
Caption: 2.0-fold change (fc) and adjusted FDR of p < 0.05 (Fig. S1B and Table **S3**)  Table S3

Genes (12): AJAP1, BLACAT1, CCT6A, FCRL5, GRIK3, IARS2, KIF14, KLK6, NOVA1, PGM5, SLC28A3, SRARP
Column: 41419_2023_5908_MOESM12_ESM.xlsx-All_gene_lists_GMT_13-Unnamed_55
Caption: 2.0-fold change (fc) and adjusted FDR of p < 0.05 (Fig. S1B and Table **S3**)  Table S3

Genes (15): ANLN, CRYAB, CXCL1, CXCL11, DLGAP1, ESR1, HRNR, NBEA, NKAIN1, PNMT, RIC3, SELENOI, SUSD3, SUV39H2, ZIC1
Column: 41419_2023_5908_MOESM12_ESM.xlsx-All_gene_lists_GMT_13-Unnamed_56
Caption: 2.0-fold change (fc) and adjusted FDR of p < 0.05 (Fig. S1B and Table **S3**)  Table S3

Genes (14): ABCA10, ABCA12, C2orf72, CLIC4, CPNE3, MEOX1, PNPLA7, POTEI, SLC9A2, SLPI, ST8SIA6, TTC6, TTK, UNC5C
Column: 41419_2023_5908_MOESM12_ESM.xlsx-All_gene_lists_GMT_13-Unnamed_57
Caption: 2.0-fold change (fc) and adjusted FDR of p < 0.05 (Fig. S1B and Table **S3**)  Table S3

Genes (16): ADAMTS15, ADGRV1, ART3, CA12, GCSH, GRIA4, IGLL5, IL20RA, PLA2G7, PLCH1, RASSF10, RGPD2, RIPOR3, RRM2B, SCN1A, SYT1
Column: 41419_2023_5908_MOESM12_ESM.xlsx-All_gene_lists_GMT_13-Unnamed_58
Caption: 2.0-fold change (fc) and adjusted FDR of p < 0.05 (Fig. S1B and Table **S3**)  Table S3

Genes (16): ABCC12, ADGRF1, CAPN13, CEP55, DKC1, EEF1A2, FAM107A, GRSF1, IGF1, KIF26A, LPAR3, NBPF4, PTGFR, ST6GALNAC5, SYTL5, TMPRSS4
Column: 41419_2023_5908_MOESM12_ESM.xlsx-All_gene_lists_GMT_13-Unnamed_59
Caption: 2.0-fold change (fc) and adjusted FDR of p < 0.05 (Fig. S1B and Table **S3**)  Table S3

Genes (15): AGTR1, ANXA8L1, C7, FCRL5, GPR180, IFIT2, IGF2BP2, PDZD4, PER1, RIMS4, SACK1A, SLC28A3, SPAG6, SPDEF, TMED2
Column: 41419_2023_5908_MOESM12_ESM.xlsx-All_gene_lists_GMT_13-Unnamed_60
Caption: 2.0-fold change (fc) and adjusted FDR of p < 0.05 (Fig. S1B and Table **S3**)  Table S3

Genes (15): ATP13A5, COL14A1, CXCL1, GRIK3, HLF, LAMA3, MS4A2, PIK3C2G, POC1B-GALNT4, PPP1CB, PRSS12, RGS22, RHOJ, SCN2A, SLC7A5
Column: 41419_2023_5908_MOESM12_ESM.xlsx-All_gene_lists_GMT_13-Unnamed_61
Caption: 2.0-fold change (fc) and adjusted FDR of p < 0.05 (Fig. S1B and Table **S3**)  Table S3

Genes (14): ABCA12, CCDC74B, CENPA, COL25A1, HMGCS2, ILF2, NOVA1, PDE1C, RAB6C, S100P, SLC28A3, SPAG17, TMC5, ZNF664
Column: 41419_2023_5908_MOESM12_ESM.xlsx-All_gene_lists_GMT_13-Unnamed_62
Caption: 2.0-fold change (fc) and adjusted FDR of p < 0.05 (Fig. S1B and Table **S3**)  Table S3

Genes (15): ADCY1, ANXA8L1, CCDC74A, CMAS, CXCL11, EGR3, ESR1, LSM5, PLCH1, RDH10, SCUBE1, SLC40A1, SNCAIP, SPTSSB, TSHZ2
Column: 41419_2023_5908_MOESM12_ESM.xlsx-All_gene_lists_GMT_13-Unnamed_63
Caption: 2.0-fold change (fc) and adjusted FDR of p < 0.05 (Fig. S1B and Table **S3**)  Table S3

Genes (15): BCAS1, BZW1, CHRFAM7A, CORO2B, FGF10, L1CAM, LAPTM4B, LPAR3, MYBL1, PLCH1, PLEKHG4B, RIPK2, SCN2A, SRARP, ST8SIA6
Column: 41419_2023_5908_MOESM12_ESM.xlsx-All_gene_lists_GMT_13-Unnamed_64
Caption: 2.0-fold change (fc) and adjusted FDR of p < 0.05 (Fig. S1B and Table **S3**)  Table S3

Genes (16): ADIPOQ, ATP13A5, CACNA1D, CACYBP, CCDC141, CTNND2, DESI2, DLGAP5, EN1, IL33, LPAR3, MAOB, NR3C2, RET, SLC28A3, XK
Column: 41419_2023_5908_MOESM12_ESM.xlsx-All_gene_lists_GMT_13-Unnamed_65
Caption: 2.0-fold change (fc) and adjusted FDR of p < 0.05 (Fig. S1B and Table **S3**)  Table S3

Genes (13): ADIRF, CHODL, CXCL10, KNDC1, PIK3C2G, POTEJ, RSPO3, SACK1A, SELENOI, SLC5A1, SUSD3, TMEM106B, WDR72
Column: 41419_2023_5908_MOESM12_ESM.xlsx-All_gene_lists_GMT_13-Unnamed_66
Caption: 2.0-fold change (fc) and adjusted FDR of p < 0.05 (Fig. S1B and Table **S3**)  Table S3

Genes (16): ADGRV1, ATP13A5, BOC, CXCL11, CXCL14, DCDC1, FOXC1, IKZF3, KANK4, L1CAM, MELK, MLPH, MYO15B, SELENOT, TTC6, WDR43
Column: 41419_2023_5908_MOESM12_ESM.xlsx-All_gene_lists_GMT_13-Unnamed_67
Caption: 2.0-fold change (fc) and adjusted FDR of p < 0.05 (Fig. S1B and Table **S3**)  Table S3

Genes (14): AGO2, CA12, GABRE, H2AC11, KCNE4, LOC102724560, LRFN5, MSLN, PLAAT5, PLCH1, SYTL5, TGFB2, TMEM33, TSPYL2
Column: 41419_2023_5908_MOESM12_ESM.xlsx-All_gene_lists_GMT_13-Unnamed_68
Caption: 2.0-fold change (fc) and adjusted FDR of p < 0.05 (Fig. S1B and Table **S3**)  Table S3

Genes (15): AGTR1, ATP13A5, B4GALNT2, DSCC1, FOXA1, HAPLN3, KYNU, L1CAM, NRG1, PLCB2, PTGES3, RNF182, SERPINA3, TAF13, UNC5C
Column: 41419_2023_5908_MOESM12_ESM.xlsx-All_gene_lists_GMT_13-Unnamed_69
Caption: 2.0-fold change (fc) and adjusted FDR of p < 0.05 (Fig. S1B and Table **S3**)  Table S3

Genes (15): ADAM33, ANKRD18A, BRINP3, CCT8, EBF2, EXO1, GPR17, MSLN, PCMT1, POC1B-GALNT4, RGS22, SCN3A, SHC4, SYT1, SYT16
Column: 41419_2023_5908_MOESM12_ESM.xlsx-All_gene_lists_GMT_13-Unnamed_70
Caption: 2.0-fold change (fc) and adjusted FDR of p < 0.05 (Fig. S1B and Table **S3**)  Table S3

Genes (14): ALG10B, ATP13A4, CCDC8, ELN, EN1, ITIH6, MKI67, NBPF4, PEAR1, PSAT1, RARRES1, SLC5A1, TMC5, TMED2
Column: 41419_2023_5908_MOESM12_ESM.xlsx-All_gene_lists_GMT_13-Unnamed_71
Caption: 2.0-fold change (fc) and adjusted FDR of p < 0.05 (Fig. S1B and Table **S3**)  Table S3

Genes (16): ASPM, CACNA1D, CAPN6, CCDC74A, CXCL10, EGR2, FAM20B, KIF12, L1CAM, LY6D, NIP7, NOVA1, NTN4, PSAT1, THSD1, WFDC2
Column: 41419_2023_5908_MOESM12_ESM.xlsx-All_gene_lists_GMT_13-Unnamed_72
Caption: 2.0-fold change (fc) and adjusted FDR of p < 0.05 (Fig. S1B and Table **S3**)  Table S3

Genes (16): ATOH8, B3GNT5, BPNT2, CDH3, IKZF3, LY6D, MSX2, OSR1, PBK, SHC4, SIGMAR1, SIX1, SLC6A4, SNED1, SRARP, TPRG1
Column: 41419_2023_5908_MOESM12_ESM.xlsx-All_gene_lists_GMT_13-Unnamed_73
Caption: 2.0-fold change (fc) and adjusted FDR of p < 0.05 (Fig. S1B and Table **S3**)  Table S3

Genes (15): CACYBP, CPA4, EN1, ENPP3, GABRE, JAK3, JCHAIN, OAS2, RET, RIMS4, SCN7A, SLC1A2, SLC27A6, SUSD3, TNS2
Column: 41419_2023_5908_MOESM12_ESM.xlsx-All_gene_lists_GMT_13-Unnamed_74
Caption: 2.0-fold change (fc) and adjusted FDR of p < 0.05 (Fig. S1B and Table **S3**)  Table S3

Genes (16): CDH3, CNIH1, DKK1, DMD, GABRE, GATA3, KCND3, LAMA3, MEX3A, NXNL2, POTEJ, SAA1, SPATA20, SYT16, UNC5C, YWHAQ
Column: 41419_2023_5908_MOESM12_ESM.xlsx-All_gene_lists_GMT_13-Unnamed_75
Caption: 2.0-fold change (fc) and adjusted FDR of p < 0.05 (Fig. S1B and Table **S3**)  Table S3

Genes (16): ALX4, CALU, CCDC74B, CPA4, ERICH3, H2AC14, IGF2, PADI2, PGAP3, PSAT1, SCNN1B, SYT1, TMCO1, TMEM178B, TTC6, ULK4
Column: 41419_2023_5908_MOESM12_ESM.xlsx-All_gene_lists_GMT_13-Unnamed_76
Caption: 2.0-fold change (fc) and adjusted FDR of p < 0.05 (Fig. S1B and Table **S3**)  Table S3

Genes (15): ADCY1, ARL1, C20orf96, CA12, DKK1, DNAJC12, FGF2, MUC4, NBPF4, PDZK1IP1, PLCXD3, SCNN1G, SPAG5, SRPK1, SYT16
Column: 41419_2023_5908_MOESM12_ESM.xlsx-All_gene_lists_GMT_13-Unnamed_77
Caption: 2.0-fold change (fc) and adjusted FDR of p < 0.05 (Fig. S1B and Table **S3**)  Table S3

Genes (13): CDCA7, DCX, HGD, HMMR, IGF1, MFSD2A, PADI2, PSAT1, SHANK3, SLC19A3, SLC6A4, TMED7, USP6NL
Column: 41419_2023_5908_MOESM12_ESM.xlsx-All_gene_lists_GMT_13-Unnamed_78
Caption: 2.0-fold change (fc) and adjusted FDR of p < 0.05 (Fig. S1B and Table **S3**)  Table S3

Genes (16): C7, COL9A3, CPLX1, CTNND2, CYCS, FLG, FMO2, KLHDC7B, LY6D, MCM10, MUC4, MYB, PDZK1IP1, PLA2G4B, RIMS4, TMX1
Column: 41419_2023_5908_MOESM12_ESM.xlsx-All_gene_lists_GMT_13-Unnamed_79
Caption: 2.0-fold change (fc) and adjusted FDR of p < 0.05 (Fig. S1B and Table **S3**)  Table S3

Genes (15): ANXA8, BRINP2, BRIP1, CCDC74B, CHST9, ELMOD2, FGFR4, HPX, LY6D, MFSD2A, MGP, MOCS1, MT1X, SHROOM1, SLC35A2
Column: 41419_2023_5908_MOESM12_ESM.xlsx-All_gene_lists_GMT_13-Unnamed_80
Caption: 2.0-fold change (fc) and adjusted FDR of p < 0.05 (Fig. S1B and Table **S3**)  Table S3

Paper: PMC10338679 (part 1 of 9)
